Paper: PMC6775300
Gene lists read by software from the paper's tables and supplementary files (Rummagene). Names were converted to human gene symbols, whatever the organism studied; row order is not kept.

Column: ijbsv15p2265s1.xlsx-Table_S8-Unnamed_1
Caption: Supplementary Tables  Click here for additional data file
Genes (168): RELCH, CHN1, TNFAIP6, BMPER, ADAMTS17, KMT2E, INVS, CACUL1, SCFD2, EYA1, PTPRT, FAM3C, BCOR, KLHL18, CLASP1, NBAS, MNAT1, PHLDB2, TRIP12, MMAA, DCBLD2, LRRC28, RPTOR, GLCCI1, TMEM132C, AGAP1, ZBTB10, HSPG2, CARNMT1, EIF2B3, GPALPP1, CCDC12, HOMER1, CNKSR2, MINDY4, RARS2, EPC1, TLE1, RPS6KC1, R3HDM4, CTDSPL, KIF1B, SETBP1, ARHGAP5, ZFAND6, NECTIN3, GRIP2, DENND2B, DERA, KATNA1, CREB5, VWA8, ZNF638, XPO7, FDX1, MAPK14, NOX4, STK4, ABI3BP, MTBP, TRERF1, MIB1, KIAA1328, SIPA1L2, ARHGEF7, GALNT10, MMUT, RABGAP1L, ARHGAP10, GPD2, ZNF280D, CAB39L, FARS2, FGFR2, ALK, PARD3B, GASK1A, IREB2, POLDIP3, PPFIBP2, RALGPS2, SLC12A4, DENND1A, TMTC1, LRRFIP1, TMEM131, OTUD7A, UBE2Q2, NAA16, LMBRD1, CTDP1, NR2C2, STAG1, SMC6, HDGFL3, TGFBRAP1, TXNDC9, MARK3, BEND7, PXYLP1, PARD3, ATRNL1, NCK2, PDS5B, SLC25A13, KIAA1217, ARB2A, PACRG, STK3, EMC2, PPHLN1, ITSN2, CTNNA1, NIN, CCDC25, OSBPL10, TET1, EHBP1, BRAF, MAPK9, FGF12, CHM, PTPRS, CAPN15, PIEZO1, ERGIC2, SLC2A13, ARID1B, PHF20, KMT2C, COG6, SLC16A10, LOXHD1, LRP2BP, GALNT1, ACTR8, PPP4R1, FAF1, FCHSD2, CELF1, PPM1F, DSCAML1, TMPO, KDM4C, ZNF516, SLMAP, PPM1B, FOCAD, APBA1, GNAS, BMPR2, EDC3, PTPRD, AKIRIN2, PPP1R13B, MARK1, SLC7A7, SLC9A6, AUTS2, BRD1, GSK3B, ABI2, FBH1, NAALADL2, INTS8, RIMBP2, ZDHHC15, GOLGA4

Column: ijbsv15p2265.nxml--Host_gene
Caption: was performed between the two chicken lines at each of the four time points (E**1**)  The top 10 highly and differentially expressed circRNAsABI3BPLOC771758NAA16ITSN2KDM4CFAM188BLRRFIP1BMPERTMTC1MARK1
Genes (9): MINDY4, KDM4C, ABI3BP, NAA16, LRRFIP1, ITSN2, BMPER, TMTC1, MARK1
